Paper: PMC7131892 (part 49 of 222)
Gene lists read by software from the paper's tables and supplementary files (Rummagene). Names were converted to human gene symbols, whatever the organism studied; row order is not kept.

Column: NIHMS1554664-supplement-Sup_DataSet_5.xlsx-GO_ALS-Unnamed_26
Caption: top of the list by performing an incremental enrichment analysis (Methods, see Supplementary Data 4–**5**)  Supplementary Data 5 Gene ontologies of brain disorder risk genes based on cMAGMA
Genes (199): ABR, ACVR2B, ADAM19, AEBP1, AKAP8, ALDH2, APOA1, APOC3, ARG1, ASAP2, ATP8A2, ATR, B3GALT1, BAG3, BIN3, BLOC1S1, BMP8A, BMPR1A, CALHM1, CAND1, CARMIL2, CCT5, CDC6, CEACAM1, CEACAM5, CHMP4B, CLCN3, CLIP2, CMKLR1, CNOT1, COL5A3, CORO1C, CPB2, CRHR1, CTDSPL2, CXCR2, CYP1B1, DAPK1, DDB2, DNAH17, DNAJA1, DNM2, DSC3, DUSP22, EGF, EIF1AD, ENG, ENO1, EPB41L1, EPB41L3, EPO, FASTKD4, FBLN1, FGFR1, FGFR3, FGG, FLNB, FOXF1, FUBP3, FXYD4, GAB2, GALR1, GATA4, GATA5, GDF1, GHDC, GNAI1, GPD1L, GPR17, GTSE1, HACE1, HBA1, HBZ, HCRT, HDGFL3, HHEX, HIF1A, HOXB4, ICE2, ID1, IL10, IL1B, INPP5F, IRF3, ITGA4, JAG1, KAT2B, KBTBD7, KCNQ4, KIF18A, KLKB1, LARS1, LCLAT1, LDLR, LRRK1, MAP1LC3A, MAP2K1, MCM6, MEGF8, MESD, MRM2, MTCL1, MTTP, MTUS2, MYO10, NCOA1, NDEL1, NDRG1, NDUFS2, NEDD4, NEK1, NFKBIA, NMU, NRCAM, NSMCE2, NTRK2, OR5A2, OSGEP, OVOL2, P4HA1, PAK1, PARVA, PAXBP1, PDCL3, PDGFRB, PEF1, PES1, PLEKHA1, PLGRKT, PMPCB, POU4F2, PPARGC1A, PPID, PRKCB, PRKCI, PRKN, PROCR, PTEN, PTGES, PTPMT1, PUM1, PXDNL, RAB24, RAB27A, RAE1, RFLNB, RGS2, RRAGC, S100A10, S100P, SAMTOR, SCAP, SCFD1, SCN3B, SDCBP, SELP, SETD5, SEZ6, SH3GLB1, SIRT1, SIRT2, SLC19A1, SLC19A2, SLC25A42, SLC67A1, SMAD7, SMARCA2, SMURF1, SPO11, ST8SIA2, STUB1, SULT1E1, SUV39H2, SVIP, SYNDIG1, SYVN1, TAF5L, TCL1A, TEK, TESC, TMEM175, TNPO3, TOPORS, TP53BP1, TREH, TRMU, TRPV1, TTF1, UGT1A7, VAMP5, VCL, VEGFA, VMP1, VPS35, VTN, WDR77, WNT1, XRCC5, ZNF746

Column: NIHMS1554664-supplement-Sup_DataSet_5.xlsx-GO_ALS-Unnamed_27
Caption: top of the list by performing an incremental enrichment analysis (Methods, see Supplementary Data 4–**5**)  Supplementary Data 5 Gene ontologies of brain disorder risk genes based on cMAGMA
Genes (190): AACS, ACTN4, AGO4, AKT1, ALDH5A1, ALKBH1, ANKMY2, AP3D1, APOA2, ARNT, BARD1, BCL2, BCR, BMP2, BMP8B, BRAP, CCAR2, CD164, CD300A, CDK15, CERS2, CHMP2A, CHTF18, CLDN16, CNKSR3, CNOT1, CNR2, CNTF, COL1A1, COL4A4, COX17, CPB2, CPLX1, CTNNB1, DBH, DDX1, DDX20, DNAJC5, DNM1, E2F8, EDN1, EEF2K, EGFR, EIF2AK3, EIF4E1B, ENDOG, ENGASE, EPC2, ERCC2, ETS1, F5, FABP4, FADS1, FBXL15, FGA, FGF10, FGF8, FKBP1A, FOXE1, FRMPD1, GABARAP, GDF15, GFRA1, GIPC1, GJA1, GOLGA2, GPD1L, GPX8, GSKIP, GTF2B, GTF2F2, HABP4, HBD, HCK, HES1, HLF, HNRNPC, HPSE, HSPA8, HYAL1, IDUA, IL10, IL10RA, IL33, INPP5B, ITCH, ITGA4, ITGB5, JAK2, KCNIP2, KDELR2, KIT, KLC1, LBP, LGALS13, LILRA2, LMOD2, MACROH2A1, MAEA, MAPKAPK3, MAPT, MDM2, MED1, METTL18, METTL8, MEX3C, MFF, MORN4, MSTN, MSX2, MYH10, MYO6, NARS1, NDFIP2, NDUFV3, NELFA, NGFR, NOP56, NR1D1, NUP107, OGDH, OR5B12, PDC, PDE6B, PDGFD, PDGFRB, PDPN, PERP, PICK1, PLA2G6, PLCL1, PLS1, POU4F1, PPARG, PPARGC1A, PPIF, PPP1R12A, PRDM2, PRKCB, PRKCZ, PTPN23, PTPN6, PTPRD, RAB11FIP5, RAB32, RAB3A, RARB, RGS14, RP1, RPGRIP1L, RPS17, RTN4R, RYR2, SAR1B, SEMA6A, SENP3, SHANK1, SIGLEC15, SIRT6, SLC11A2, SLC25A41, SLC8B1, SMAD7, SPOP, STK10, STK24, SUN2, SUSD2, TACR3, TENM2, TESC, TGFB1, TIA1, TIMP2, TNFSF11, TOMM20, TOP2B, TRIP6, TRMU, UBR5, UGT1A4, UGT8, ULK2, VAMP8, VDR, VPS9D1, WNT2B, WNT7B, WNT9A, YPEL5

Column: NIHMS1554664-supplement-Sup_DataSet_5.xlsx-GO_ALS-Unnamed_28
Caption: top of the list by performing an incremental enrichment analysis (Methods, see Supplementary Data 4–**5**)  Supplementary Data 5 Gene ontologies of brain disorder risk genes based on cMAGMA
Genes (184): AACS, ABCG1, ADAM10, ADAMTS3, AFM, AKT2, ALKBH1, AP1M1, ARPC1B, ARPC2, ATP2A2, B4GALT5, BARD1, BCL2, BMP5, BRCA2, CASR, CAT, CCL7, CCZ1, CD36, CDC50B, CEBPB, CHMP1A, CHRNB2, COL16A1, CORO1A, CPQ, CPT1A, CSPG5, CSRNP2, CTR9, CXCR5, DDX43, DEGS1, DHCR24, DLG1, DLGAP5, DOCK1, DPH5, EGFR, EGLN3, EIF2B3, EMG1, ENPP1, EP300, EZH2, EZR, FBXL15, FGB, FMN1, FN1, FOXA1, GDNF, GHR, GLI3, GNAI2, GOLGA5, H2AZ1, HBA2, HBB, HBG1, HDAC4, HECTD1, HEY2, HIF1A, HNF1A, HNRNPD, HNRNPR, HOMER2, HSD3B1, HSP90AB1, HSPA6, IGLL5, IL17F, INO80, IPO5, IRF3, ITGAM, JUP, KAT2A, KAT2B, KCNJ5, KICS2, KIF13B, KIF3C, KLF4, KLHL7, LGALS9, LMNB1, LOXHD1, LRAT, LRRK2, LTBR, MAPK15, MAPK3, MEF2C, MEGF8, MFAP5, MGRN1, MPDU1, MYADM, MYO16, MYO1G, MYO6, NDUFAF2, NFE2L2, NKX2-5, NOP56, NOS1, NPRL3, NR2C1, NRP1, NRP2, NTN1, OPRK1, OR5B2, P2RY6, PCM1, PDE8A, PDZK1, PIAS4, PIM1, PLA2G12A, PLA2G2E, PRELID3A, PRKCD, PRXL2B, PSMC5, RNF139, RNF185, RNGTT, RNMT, RPL31, RPS27A, RRAGC, RSAD2, RSPO3, RXYLT1, SACM1L, SCP2, SENP8, SEPTIN7, SIRT6, SKIL, SLC17A8, SNX17, SOX11, SPAM1, ST8SIA3, TBK1, TBX2, TGFB3, THBS1, TLE3, TLR6, TMPRSS3, TOE1, TOR1A, TP53, TP73, TRIB3, TRPM7, TSNARE1, TSPO2, TUBD1, TUT4, UBA5, UBE2R2, UCN, UGT2A2, VAMP8, VANGL2, VRK1, VTN, WAC, WAPL, WASF2, WNK2, WNT11, WNT2, WNT7A, XBP1, YARS1

Column: NIHMS1554664-supplement-Sup_DataSet_5.xlsx-GO_ALS-Unnamed_29
Caption: top of the list by performing an incremental enrichment analysis (Methods, see Supplementary Data 4–**5**)  Supplementary Data 5 Gene ontologies of brain disorder risk genes based on cMAGMA
Genes (170): A3GALT2, ADAMTS2, AGO3, ALKBH1, ALOX15, APEX1, APOA1, ARF6, ARFGEF1, ARNT, BBS4, BBS7, BCL2, BCR, BMP4, BNIP1, CAD, CARS2, CDH1, CDK5RAP1, CDKN1B, CHMP4B, CRTC3, CTNND2, CUL9, DNAH11, DNAJC3, DNTT, DUSP22, E2F8, EGF, EGLN1, EIF3K, EZH2, EZR, FASLG, FBP2, FGF4, FGFR4, FGL2, FHOD1, FOXF1, FXYD5, FZD7, GBP1, GDF11, GHRL, GNAO1, GOLGA2, GPER1, GPI, GRM1, HAX1, HBA1, HBA2, HBD, HOXA5, HOXD3, HSD3B2, HSP90AA1, HSPB1, IL10, IL12B, IL1B, IL6R, ING5, INS, JADE2, KANSL2, KAT2B, KCNJ8, KIF12, KIF20A, KLHL22, KLHL31, KMT2A, LAMB2, LBP, LPO, LRP1, MAN1B1, MAP2K5, MAPT, MRAP, MT3, MUC20, MYO5C, NAGPA, NCOA1, NDUFC1, NDUFS4, NGEF, NNT, NODAL, NPPA, NT5C2, OR9I1, OXCT1, PALM, PCSK9, PDCD6, PGF, PIK3R4, PKN1, PLAU, PMAIP1, POLD1, PPP2R5B, PRIM1, PRKAA2, PRKAR2A, PRORP, PRX, PSEN1, PSRC1, PTPN22, RAB10, RAB3B, RAB5C, RANGAP1, RARA, RELA, RFFL, RPH3AL, SCAP, SCN3B, SCYL2, SETX, SFRP5, SH3RF2, SIRT5, SMAD7, SMARCA2, SP100, SPG11, SPPL2A, SRC, SRF, SRI, SUFU, SULF1, TACR1, TAOK2, TBX1, TCAF2, TCF7L2, TECTA, TGFBR1, THBD, THEM5, TP63, TP73, TRMT5, TSPO, TTK, UBE2S, UCP2, UGCG, UHRF2, USPL1, VAMP8, VIL1, VIP, WBP2, WDR1, WNT3A, XRCC5, ZC3H10, ZNF385A, ZP3

Column: NIHMS1554664-supplement-Sup_DataSet_5.xlsx-GO_ALS-Unnamed_30
Caption: top of the list by performing an incremental enrichment analysis (Methods, see Supplementary Data 4–**5**)  Supplementary Data 5 Gene ontologies of brain disorder risk genes based on cMAGMA
Genes (166): ACTN4, ACVR1, ADA, AHCYL1, AKT1, APLNR, APOA1, ARID3A, ARL6IP1, ARPC1A, ASB2, ASPM, ATP6V1B1, ATP8A1, AURKA, BAG3, BBS4, BORA, BRK1, BST1, C5AR2, CALB1, CAPG, CCN3, CCZ1, CD36, CDK5RAP1, CHAC1, CHRNB2, CPEB1, CSGALNACT2, CTR9, CTSD, CXCR1, DDX1, DHX9, DLG1, DNAJC6, DYNLL1, DYNLL2, EEF1AKMT3, ENG, ENTPD4, EPRS1, ESR1, EYA1, F12, F2, FABP4, FBLN5, FBXO31, FERMT1, FOXRED1, FXYD3, GCKR, GHRL, GLE1, GLI3, GMFG, GNAS, GPX4, GTF2H2, HBB, HBM, HES1, HP, HPGDS, HS6ST1, HSPA9, HYAL2, ICAM1, ID3, INVS, ITGB3, JUN, KAT5, KCNA2, KCNJ2, KIF13A, KISS1, KLHDC7B, LRSAM1, MAG, MAN2A2, MCC, MED1, METTL16, MGP, MSL1, MUL1, MYH10, MYO3A, NCBP1, NDRG2, NDUFB6, NLK, NOTCH1, NUP93, OR9G4, PALS1, PCDH10, PDCD6, PDPN, PIBF1, PIK3CA, PLA2G10, PLCD4, PLD1, PLEKHA1, PPAT, PPP2R5A, PREX2, PRKCI, PRKG1, PRNP, PRPF4, PSEN1, PSEN2, PSMD12, PSME2, RAB17, RAC1, RARA, RASD2, REEP1, RGCC, RGS2, RNF152, RNMT, SCGB1A1, SCN4B, SCP2, SFRP4, SIRT6, SLC2A8, SLC34A1, SLC39A3, SLC8A3, SMAD9, SMC3, SMURF2, SNCA, SPACA3, SPTBN5, SRCAP, ST6GALNAC4, ST8SIA6, TAF1C, TAF5, TAL1, TGFB1, TGM2, TIMELESS, TIMP3, TNFAIP3, TOP2A, TP73, TPO, TTYH1, TUBD1, VPS18, WNT10B, WNT11, WNT3, WNT7A, YAP1

Column: NIHMS1554664-supplement-Sup_DataSet_5.xlsx-GO_ALS-Unnamed_31
Caption: top of the list by performing an incremental enrichment analysis (Methods, see Supplementary Data 4–**5**)  Supplementary Data 5 Gene ontologies of brain disorder risk genes based on cMAGMA
Genes (161): ABHD17B, ACLY, ACVR2B, ADORA2B, AKT1, ALDOB, ANXA2, APEX1, APOA1, ATF6, ATN1, BCL2, BLOC1S1, BMPR1A, CCNB1IP1, CD36, CER1, CLDN18, CNGA3, COL9A1, CRISP3, CTNNA1, DBX1, DCTN4, DDI2, DNAJA1, DNM1, DOC2B, DUSP1, EEF1D, EGF, EGR1, ENO3, ESR2, F5, FBLN1, FGF7, FGF8, FMOD, FOXO3, FZD3, FZD7, GAP43, GJD4, GNAS, GSK3B, GTF2H5, HBG1, HEY2, HMOX1, HOXA1, HPGD, HRAS, HSP90AA1, HSPA8, IL17RE, IL1B, ITGA4, JUP, KAT6A, KCNA5, KCNS1, KIF11, KIF14, KIF5B, KLHL36, KMT2A, LAG3, LDLR, LPL, LRAT, LRP6, LRRC4C, LRRTM1, MAG, MAGI3, MAN1A2, MAN2C1, MAP1LC3C, METTL8, MISP, MT3, MUC1, NARS2, NCKAP1L, NDUFS5, NEDD4L, NFE2L2, NFKB1, NOX4, NPHS2, NPPA, NPS, NRIP1, NSG2, NUMA1, NUP133, OR5AR1, PARK7, PARP2, PARVA, PAWR, PAX2, PDHX, PIEZO1, PPP3CA, PRDX2, PTHLH, PTPN14, PTPN22, RAB17, RAB27A, RAB34, RAB7A, RAC1, RAD54L, RAP1B, RARA, RGS4, RHBDD1, RPS19, RTN4RL2, RYR2, SACK1D, SERP1, SERPINE2, SH3RF1, SIRT1, SLC52A1, SLC9A1, SLC9B2, SMAD4, SNCA, SNX16, STAG3, STK3, STK32C, TADA1, TBX3, TCF7L2, TDG, TECTA, TGFB2, TGM2, TGS1, THUMPD3, TIMM8B, TIRAP, TLCD3B, TRIB3, TRIM63, TRMT1, TTPA, UBE4A, UNC5B, USP14, USP37, WNT3A, XBP1, XRN1, ZFP36

Column: NIHMS1554664-supplement-Sup_DataSet_5.xlsx-GO_ALS-Unnamed_32
Caption: top of the list by performing an incremental enrichment analysis (Methods, see Supplementary Data 4–**5**)  Supplementary Data 5 Gene ontologies of brain disorder risk genes based on cMAGMA
Genes (148): ABTB3, ACVR1, ADRA2A, AKAP9, AKR1C1, AKT1, AKT2, APOE, ART1, ATF4, ATP8A2, AURKA, AVPR1A, BCL3, BIRC5, BTG2, C3AR1, CAMK2A, CARM1, CBX3, CCNE1, CD36, CERS3, CHMP1A, CHRNB4, CIDEB, CIZ1, CLTC, CNTNAP1, CREB1, CXCL12, DDX18, DUSP4, EARS2, ESRRB, FBL, FBN1, FGD6, FGF20, FKBP1A, FSTL4, FUS, FXYD6-FXYD2, FZD1, GAS2L3, GCKR, GLI1, GLI3, GLRX, GNMT, GOLIM4, GPD2, GTF2E1, HBA1, HBA2, HBD, HCN2, HSPA5, ICAM1, IDUA, IL17RC, IL1B, IL1R2, IL2RA, IMPG1, ITGB1BP1, ITGB3, ITPKB, ITPR2, JAK2, KAT6B, KIF18A, KRT18, LEPROTL1, LMNB1, LRRC15, LYAR, MAPK8, MYF6, MYH10, MYO1G, NACA, NKX2-5, NPY2R, NQO1, NTRK1, OR5AP2, OSTF1, OXCT1, PALS1, PDCD10, PDZK1, PEDS1-UBE2V1, PFKL, PICK1, PML, PPARGC1A, PRDM2, PRKCB, PRMT8, PROS1, PTHLH, RAB12, RAC1, RAD54L, RGCC, RHBDD3, RNF24, RPS5, SASH1, SDHB, SGCA, SH3GL2, SH3GL3, SH3RF2, SIRT1, SIRT2, SLITRK5, SMAD6, SMAD7, SP100, SPOPL, SPRY1, SSTR2, ST8SIA2, STXBP2, SUFU, TARBP2, TEK, TENM4, THEM4, TIMP3, TMEM175, TMEM33, TNFAIP3, TP53, TP73, TRIB3, TRIM13, TRMO, TSPO, TTBK1, UBC, UCN3, UHMK1, WNT1, WRAP53, YARS2

Column: NIHMS1554664-supplement-Sup_DataSet_5.xlsx-GO_ALS-Unnamed_33
Caption: top of the list by performing an incremental enrichment analysis (Methods, see Supplementary Data 4–**5**)  Supplementary Data 5 Gene ontologies of brain disorder risk genes based on cMAGMA
Genes (144): ACTR2, ADAM8, ADAMTS8, ADRA1A, AKT1, ANK3, ANKRD53, APOA4, APOC1, APOE, ARNT, ART4, ATP6V1F, BCL10, BMP3, BMP4, BMP8B, BRPF1, CACNA1I, CCNE2, CD209, CD68, CDC45, CDHR1, CDK5R1, CEACAM1, CHMP4B, CLASP1, CMTR1, COL7A1, COQ9, COX6B2, CPEB3, CX3CR1, CYFIP2, DAAM1, DDX17, DDX24, DENND3, DHFR, DLST, DSG2, DUS4L, DUSP1, EGR1, EIF2AK3, EIF2AK4, ENKD1, EPHA2, ESAM, ESR1, FAM20C, FBXO31, FCN1, FHOD1, FOXP1, GAL, GLG1, GNS, GOLT1A, GP1BA, GSTK1, HAND2, HBB, HMOX1, HUS1, ICAM1, IL1R1, KANK1, KCNC1, KCNJ3, KDR, KIF12, KLF4, KLHL8, LAMP3, LARGE1, LIPA, LRTM2, MAP3K13, MAPK3, MFHAS1, MYF5, MYO1G, NCOR1, NDFIP2, NDUFB1, NDUFS7, NEDD4, NIBAN2, NKX3-2, NR5A2, NRP1, NUP153, OGG1, OR8J1, PARP1, PDGFB, PERP, PIGK, PLA2G4F, PLCG1, PPT1, PRMT1, PSEN1, PTPN22, PTPRB, RAB10, RBM46, RFX4, RIT2, RNF103, RNF43, RNF8, RUNX1, SAMD8, SARS2, SCN4B, SEC24B, SELP, SFN, SHBG, SLC25A38, SLC2A5, SPATA13, ST6GAL2, STUB1, STX6, TEK, TESC, TGFB1, TGFBR1, THBS1, TMEM170B, TP53BP1, TPGS1, TRIM58, VTN, WARS1, WNT9B, YWHAE, ZNF473, ZNF703, ZPR1

Column: NIHMS1554664-supplement-Sup_DataSet_5.xlsx-GO_ALS-Unnamed_34
Caption: top of the list by performing an incremental enrichment analysis (Methods, see Supplementary Data 4–**5**)  Supplementary Data 5 Gene ontologies of brain disorder risk genes based on cMAGMA
Genes (141): ABCA12, ACHE, ACO2, ADAM17, ANGPT2, APOE, ARL6, ATF6, ATP8A2, B4GALT3, BAX, BCAN, BDKRB1, BMP2, CASC3, CCN3, CCND1, CD68, CD81, CDC37, CHADL, CITED2, CNOT9, CNPY3, CNTF, CORO1A, CUZD1, DBNL, DHX32, DNM3, DUSP4, DVL3, DYNLRB1, EEF2K, EFEMP1, EGFR, EIF4E2, ELOVL6, EMG1, ENG, EPX, FBXL4, FLNB, FUT1, FXR2, GAK, GAR1, GDF6, GML, GNAZ, GSTP1, HBA1, HNRNPU, HPSE, HSF1, HSPA9, IL18RAP, IL33R, IL7R, ITGB2, KCNA5, KIF13A, KLHL3, LDLR, LIMA1, LRP2, LRP5, MDFI, MDH2, MEGF10, MFHAS1, MIEF2, MOXD1, MUL1, MYADM, MYL2, N4BP1, NDUFA12, NGFR, NKX2-5, NOTCH3, NPPB, NSMF, NUP98, OR5B3, OSBPL2, P2RX4, P2RX7, PAM, PARK7, PDCL, PEX14, PHOX2B, PPARD, PRICKLE1, PRMT2, PROM2, PSME1, PSPC1, PTK2, PTPN11, PTPN12, PTPRD, PTPRK, RAB5B, RBFOX2, RIGI, RREB1, SFPQ, SHC2, SIRT1, SIRT2, SLC8A3, SMG6, SRF, SRI, SRPK1, SRSF6, ST8SIA6, STK11, STOML2, TAF10, TARS2, TGFBRAP1, TGS1, TIMELESS, TMEM106B, TMPRSS6, TNIP1, TRDMT1, TRIM17, TRMT1, TSG101, TWF1, UBR5, USP14, VASH2, WDTC1, ZC3H8, ZFP36L2, ZNF365

Column: NIHMS1554664-supplement-Sup_DataSet_5.xlsx-GO_ALS-Unnamed_35
Caption: top of the list by performing an incremental enrichment analysis (Methods, see Supplementary Data 4–**5**)  Supplementary Data 5 Gene ontologies of brain disorder risk genes based on cMAGMA
Genes (141): ACP2, ACTN4, ACTR2, ACVR1, ACVRL1, ADAM8, ADAR, ADORA2A, ALKBH8, ALOXE3, ANK2, APOA5, ASIC2, AXIN1, BMPR1A, CAT, CCNB2, CCSAP, CD14, CDC45, CDH12, CDK19, CDK6, CENPF, CHMP1A, CILK1, CMA1, CMTM6, COTL1, CPSF1, CREB1, CTSG, CXCL17, CXCR6, DBNL, DERL1, DPP6, DTYMK, EAF1, EDEM2, EGF, EP300, EZH2, FARS2, FIG4, FN1, FTSJ3, FUOM, FURIN, GAL3ST3, GLS2, GOSR2, GPX3, GSTP1, HAND1, HCRTR1, HNF4A, IGF2BP1, IL18R1, JAK2, KAT5, KCNE1, KDR, KLC1, KLHL35, LCP1, LMAN1, LRRTM1, LYN, MACROH2A2, MAPK8IP1, MERTK, MYOCD, N4BP1, NACC2, NCF2, NDUFA13, NDUFB2, NEUROD1, NFKB2, NLGN2, NNT, NODAL, NOX4, NR4A3, NTN1, NUP133, OR10W1, OSBPL2, P2RX4, PAK1, PARP11, PARP6, PEX7, PGAP6, PIK3R2, PKP2, PLEKHA1, POP4, PPP1R13B, PRMT5, PRRX1, PSEN1, PTPRE, RAB35, RAP1GAP, RAP1GAP2, RARA, RIT2, RPL22, RSPO3, SAXO1, SCN5A, SEC24A, SERPINB2, SETD2, SHH, SKP2, SNAP23, SNTA1, ST3GAL2, ST6GALNAC6, STARD3, STK25, SYK, TBK1, TFAP4, TGFB3, TIMP4, TMEM204, TRIM68, TRMT5, TWSG1, UBE2R2, UBE3A, UGT1A1, VSTM5, WNT4, XBP1, ZFPM1, ZP3

Column: NIHMS1554664-supplement-Sup_DataSet_5.xlsx-GO_ALS-Unnamed_36
Caption: top of the list by performing an incremental enrichment analysis (Methods, see Supplementary Data 4–**5**)  Supplementary Data 5 Gene ontologies of brain disorder risk genes based on cMAGMA
Genes (140): A3GALT2, ADGRG6, AKR1C1, ALDOA, ALOX12B, ANXA2, APLP2, APOA4, ARL6, ASTN2, B3GALT2, BRAF, BTAF1, C10orf90, C5AR1, CABIN1, CASP2, CBLIF, CCN5, CDC16, CDK10, CDKN2C, CHCHD7, CHP1, CIB1, CLCA2, CLDN17, CLSTN1, COCH, CTNNA2, CUL2, CX3CR1, DDX46, DLD, DOCK1, EDN1, EGFR, ELF3, EP300, FBLN1, FGF8, FRS2, GAR1, GAS6, GATA6, GDF1, GDF9, GNPNAT1, GORAB, GOT1, GPR32, GSTA1, HK1, HNF4A, HNRNPK, HSPA8, IFT20, IL15RA, KANK1, KCNC3, KIF11, KIF5A, KLHL1, KLHL10, LAMA5, LDLR, MAP1LC3B, MAP9, MMP14, MT3, NALCN, NDFIP1, NDRG3, NEUROD2, NFE2L2, NUP107, OPN4, OR5M3, PAK1, PAK4, PARK7, PARP9, PDCD6, PDGFB, PPEF2, PPL, PPP1R13B, PPP1R9B, PRDM7, PRG4, PSEN2, PTCD1, PTGS2, PTPRA, RAB7A, RAC1, RARS2, RNF187, RPL6, RYK, S1PR2, SATB2, SCAP, SDHB, SEMA6A, SEPTIN11, SH3GL3, SLC6A2, SMARCB1, SMG6, SNIP1, SPON2, SPPL3, SPX, SRF, SRP14, STAG1, STARD3, STUB1, TADA2B, TAF10, TF, TFCP2L1, TGFB3, THBS1, THUMPD2, TNFSF13, TREM2, TRPC4, TSC2, UBE3D, UNK, VAX2, VNN2, WDR91, WNT5A, XCR1, XRN1, ZFYVE27, ZNF205

Column: NIHMS1554664-supplement-Sup_DataSet_5.xlsx-GO_ALS-Unnamed_37
Caption: top of the list by performing an incremental enrichment analysis (Methods, see Supplementary Data 4–**5**)  Supplementary Data 5 Gene ontologies of brain disorder risk genes based on cMAGMA
Genes (134): ABCG5, ADGRG1, AGT, AIMP2, AKR1C3, ALOX15B, AP1B1, BACH1, BMP4, BMP7, C1R, CAMSAP1, CAMSAP3, CAT, CBX3, CCR9, CHADL, CHMP4C, CLTA, CNN2, CNTN3, CPEB3, CTHRC1, CTSL, DAPK1, DDX17, DLG4, DRC2, EGFR, EGR1, ELP4, EZH2, EZR, FGFR2, FXYD1, GBP1, GCNT1, GDF15, GNPTAB, GORAB, GPD1L, HBB, HOMER2, HSP90AB1, HSPB1, ICAM1, IFT81, ING2, ITCH, ITGB2, LAMB1, LAPTM4B, LINGO2, LMAN2, MAPKAPK2, MAVS, MCRS1, MESP1, METTL16, METTL25B, METTL3, MPP2, MSX2, MYB, MYH7, NCSTN, NDE1, NDUFB3, NHP2, NIBAN2, NID1, NLRP3, NOTCH1, NPHP3, NUP37, OR5J2, P2RX4, PARK7, PARP16, PARS2, PCM1, PDCD10, PFKL, PFKM, PIK3CA, POLR1G, POSTN, POU4F2, PPARGC1A, PRELID3A, PRKACB, PRKCD, PTEN, PUM1, QKI, RAB10, RAMP2, RNF181, RNF40, RNF8, RPLP0, RTN4, SCP2D1, SHANK2, SIGLEC15, SLC51B, SLC6A2, SMAD3, SNW1, SPON2, SRSF5, ST14, ST6GALNAC6, STAT5A, STRA6, SUFU, TERF1, TGFBR2, TGFBRAP1, TLNRD1, TMEM108, TNFAIP3, TNIP2, TNNC1, TOP3B, TPTE2, TRIAP1, TTN, UBE2S, VEGFA, WFDC1, WHAMM, XBP1, YWHAB

Column: NIHMS1554664-supplement-Sup_DataSet_5.xlsx-GO_ALS-Unnamed_38
Caption: top of the list by performing an incremental enrichment analysis (Methods, see Supplementary Data 4–**5**)  Supplementary Data 5 Gene ontologies of brain disorder risk genes based on cMAGMA
Genes (131): ACSS2, ACVR2A, ADH4, AGO4, AKR1C3, AKT1, APOA1, ARSB, ASIP, ATOH8, AXL, B3GALT2, BCCIP, BDNF, BLOC1S6, BRIP1, BTRC, CCL2, CD2, CD59, CHP1, CHSY3, CIITA, CIZ1, CTNNB1, DNMT1, DYRK1A, EDNRB, EGFR, EIF2B4, EIF2S1, EMILIN1, ERAP1, EXOSC3, GATA4, GATM, GNS, GRM6, GTSE1, HDAC3, HEATR1, HHEX, HIF1A, HIRA, IFI16, IL18RAP, IL1B, IL20RB, ILF2, INHBA, IQCB1, ITGAV, ITGB2, KEAP1, KL, KLHL40, LAMA1, LAMC1, LGMN, LRP1, LTBP2, MARK1, MARS1, MCM5, MCTP1, MMP21, MX1, MYOG, NDUFA8, NDUFB7, NEO1, NFKBIA, NHERF2, NODAL, NOP2, NPAT, NRP2, NUP155, OPTN, OR5AN1, P2RX7, PHGDH, PIK3C3, PLA2G4A, PLK1, PLOD2, PPARGC1B, PROX1, PTPN22, PTPRK, REEP2, RHOT2, RIPK2, RNF213, RNF43, ROR2, RPS27A, RPS6KB1, RPS6KL1, SATB2, SCYL2, SFRP1, SFXN1, SGMS2, SH3GLB1, SIRT1, SIRT3, SLC17A7, SLC1A2, SMAD3, SNAP25, SNRNP70, SPTBN4, SRC, STAT3, SUPT3H, THPO, TLR1, TM6SF1, TP73, TPM1, TRIM32, TRMT10A, TRPC3, TTC21B, TXN2, VCAM1, WNT5A, XRCC1, YWHAZ, ZMIZ1

Column: NIHMS1554664-supplement-Sup_DataSet_5.xlsx-GO_ALS-Unnamed_39
Caption: top of the list by performing an incremental enrichment analysis (Methods, see Supplementary Data 4–**5**)  Supplementary Data 5 Gene ontologies of brain disorder risk genes based on cMAGMA
Genes (133): AKR1C4, ALAD, ANGPT1, APOBEC1, ARHGAP25, ARHGEF2, ATF1, ATP1A3, AXIN1, AXL, B4GALT1, BMP4, CADM3, CAPRIN1, CCNY, CD48, CDKN2D, CEBPB, CENPM, CHMP3, CLEC3B, CMKLR1, COBL, CTSV, CX3CR1, DICER1, DLST, DMTN, DNM2, DPYSL5, EGF, EOMES, ESR2, FADS3, FBP1, FBXW7, GADD45B, GDNF, GRHPR, HAND2, HARS1, HCRT, HIF1A, HKDC1, ID3, IFT57, INHBA, ITGAV, JUNB, KCNMB4, KIF14, KLHL10, LRP1, MAP2K1, MAPK15, MCM2, METTL14, MFHAS1, MMP14, MTUS2, MYO1C, NLRP1, NR1D1, NR4A3, NTRK2, OR14C36, PARP1, PEDS1-UBE2V1, PEX14, PKN2, PPARGC1A, PRKCG, PRKCZ, PRPF6, PSEN1, PSPC1, PTPRQ, RAC1, RBP5, RET, ROR2, RPGRIP1L, RRH, RRP8, RTN4, RUFY1, RUNX1, RUNX2, SEC23A, SEPTIN12, SGMS1, SGTA, SH3GLB1, SKIL, SLC25A38, SLC34A1, SLITRK1, SMPD1, SORT1, SRF, STAT6, STK25, STX16, STX17, STX1B, SUN3, TECTB, TF, TGFB1, TGFB2, TGFB3, TH, THOC1, THOP1, TLR6, TNIP1, TNNT2, TOR1B, TRAF5, TRAF6, TRDMT1, TRIM37, TRIP11, TRPV4, TSPO, TSSK1B, U2AF1, UBR5, WDR5, WNT10B, XRN1, YWHAB, ZP2

Column: NIHMS1554664-supplement-Sup_DataSet_5.xlsx-GO_ALS-Unnamed_40
Caption: top of the list by performing an incremental enrichment analysis (Methods, see Supplementary Data 4–**5**)  Supplementary Data 5 Gene ontologies of brain disorder risk genes based on cMAGMA
Genes (128): ABCG5, ABL1, ACIN1, ACLY, ACVR2B, ADGRB1, AKT1, ALDOA, ARHGAP22, ATP10D, ATP6V1G1, ATP8B1, BCR, BMP7, C2CD5, CCDC50, CCND1, CDKN1C, CEACAM6, CEBPB, CEP97, CHD8, CLASP1, COA4, COPS5, CRKL, CRYZL1, CYLD, DEGS2, DUSP6, EIF2B2, EIF4E2, EZR, FZR1, GDNF, GIPC1, GLIS2, GPER1, GPR107, GPR35, GSK3B, HIF1A, HK1, HNF4A, IGSF21, IL6, JUN, KCNIP3, KCNK1, KDM3A, KIF13A, KIF3B, KLHL21, LALBA, LMAN2, LRIF1, MAP9, MAPK1, MED1, MELTF, MEPCE, MFHAS1, MIF, NAAA, NAPRT, NCSTN, NEDD4, NKX2-2, NPC1, NQO1, NR1D1, NRG1, NRP2, NUMA1, OR6B3, P4HA1, PGF, PHAX, PRKAR1A, PRKCG, PRMT7, PTGES3L-AARSD1, PTPRS, QARS1, RAB1A, RANBP6, RAPGEF3, REG3A, RELA, RLBP1, RNF114, RNF41, ROBO1, RP1L1, RPS16, RREB1, SCN1B, SEMA6A, SENP2, SFRP1, SIX1, SLC33A1, SMAD1, SMURF2, SOSTDC1, STAT3, SUFU, TCAF1, TGFBI, THG1L, TIMELESS, TIMM13, TMEM108, TMEM190, TNFAIP3, TPM3, TPO, TRAK2, TRIP4, TTLL4, UCN, UVSSA, VAV1, VEGFA, WASL, YWHAB, ZC3H15, ZNRF3

Column: NIHMS1554664-supplement-Sup_DataSet_5.xlsx-GO_ALS-Unnamed_41
Caption: top of the list by performing an incremental enrichment analysis (Methods, see Supplementary Data 4–**5**)  Supplementary Data 5 Gene ontologies of brain disorder risk genes based on cMAGMA
Genes (130): ABCG8, ACTA1, ACTN4, ACTR3C, ACVR1, ADSS1, APLP1, APOA2, APOE, ARNT, ATXN2, BCL2L10, BMP2, CAMK2A, CAV1, CCL11, CCNE1, CCR8, CD160, CHD8, CLU, COLEC12, CRKL, CTDSPL2, CXCR4, DALRD3, DECR2, DYNC1H1, EPB41L3, EPHB3, EZR, FAM20A, FCER1G, FIS1, FMOD, FOSB, GABRG2, GINS1, GLI1, GNG5, GPR183, GXYLT1, HCN4, HEY1, HK3, HNRNPA2B1, HTR2A, IGF2BP3, IL10, INHA, INSM1, ITGAV, JAK2, JUN, KIF12, KIF5A, KIF6, KMT2D, LOX, MAVS, MGAT2, MICALL1, MTA1, MYB, MYD88, MYOG, NDUFA5, NDUFS3, NFE2L2, NOLC1, NPC1, NPL, NSUN4, NTRK2, NUP37, OR10Q1, ORMDL3, OVOL2, PAK1, PDE6G, PEF1, PIN1, PKD2L1, POR, PPARGC1A, PPP2R1A, PRKCI, PRSS12, PSEN1, PTH1R, PYCARD, RBCK1, REN, RORC, RRAGA, SATB2, SCARB2, SELP, SEPSECS, SFRP1, SH3GL3, SHMT2, SLC49A4, SLC5A7, SLK, SMAD1, SMAD2, SNRPB2, SPRED1, SSH2, STOML2, STX4, SUMO1, TAFA3, TGFB1, THUMPD3, TIMP3, TLN2, TLR1, TMED2, TOP2A, TRAF6, TRMT44, UBE4A, ULK2, VPS4B, WIPF2, WNT7B, XBP1, ZNF516

Column: NIHMS1554664-supplement-Sup_DataSet_5.xlsx-GO_ALS-Unnamed_42
Caption: top of the list by performing an incremental enrichment analysis (Methods, see Supplementary Data 4–**5**)  Supplementary Data 5 Gene ontologies of brain disorder risk genes based on cMAGMA
Genes (127): ABCG8, ACP4, ADORA2A, AIMP2, ANGEL2, AP1AR, APOC3, ARF6, ARIH1, ARPC1B, ASIC2, ASXL1, BACE2, BMP4, CADM2, CDC16, CDKN1B, CERS6, CFAP251, CHD5, CLCA2, CLTC, CLU, CMTR1, COL21A1, COMP, CRABP2, CRX, CTNNA2, CTSH, CTSS, CXCR2, CXCR4, DBP, DCTN1, DHX35, DIABLO, DLL4, DOCK1, DOP1A, DYNLL1, E2F7, EFNA5, EGF, ELP4, EP300, EPRS1, ETS1, FARSA, FGF9, FOXA1, FOXO3, FYB1, GAA, GC, GDF5, GINS1, GPI, GPX7, GRIK2, GRK1, GSKIP, HEYL, HK2, HOXD11, ICAM1, INHBC, JUP, KCNA10, KCTD6, KIF13A, KIF27, KLHDC8A, KLKB1, LAMTOR3, LUM, MAG, MAPK1, MAPT, MARK2, MCM6, MESP1, MST1, NDUFA10, NDUFC2-KCTD14, NKX2-5, NPHP1, OR5AK2, OVOL2, P2RY6, PDGFRB, PFN1, PGM5, PIH1D1, PKD2, PPP1R1B, PRKN, PRKRA, PRLR, QTRT2, REST, RPAIN, S100A13, SH3GLB1, SLC39A5, SUCLA2, TBC1D5, TEP1, THBS1, THRSP, TLR6, TNN, TOMM22, TRAF6, TREH, TREM2, TRMT1L, UBE3A, UBR5, USP17L2, VEGFC, WDR4, WNT1, WT1, WWC1, ZFYVE28, ZNF496

Column: NIHMS1554664-supplement-Sup_DataSet_5.xlsx-GO_ALS-Unnamed_43
Caption: top of the list by performing an incremental enrichment analysis (Methods, see Supplementary Data 4–**5**)  Supplementary Data 5 Gene ontologies of brain disorder risk genes based on cMAGMA
Genes (126): ABCA12, ABL1, ACVRL1, ADGRB1, ALG5, APOBEC1, APOE, B3GALT1, BACE1, BCDIN3D, BCR, BMP2, BMP7, CCDC91, CCR3, CCR7, CDT1, CENPT, CGB2, CHMP1A, CHMP2B, CHSY1, CLDN22, CNOT2, CORIN, CPEB2, CTSB, DCTN5, DHX9, DLL4, DOCK1, DSC3, DUSP10, ELP4, FAM89B, FOXA1, FSHR, GAL3ST1, GIPC1, GSK3A, HAMP, HARS2, HDGFL3, HES1, HK3, HNRNPA0, IFT140, IKBKB, INPP5K, IRAK3, ITGB7, KBTBD8, KCNH1, KERA, KPNA2, KRT8, LIMK1, LRRK2, MAP1LC3B, MAPK3, MT3, MTERF4, NBN, NDUFA2, NDUFA7, NEK6, NR4A3, NSG2, NUP62, OR5M8, PARK7, PARP8, PBX1, PDX1, PFKP, PGAM2, PICALM, PIK3AP1, PIK3CD, PLA2G2F, PMP2, PPP1R9B, PSEN2, PTPN12, RAC1, RAMP2, RANGRF, RASSF2, RIC3, RNF133, ROBO2, RPL3, RPS27A, SAMTOR, SCRIB, SDHAF3, SERPINF2, SLITRK6, SNAP23, SOX10, SPAG5, SRC, SRRM2, STATH, STK36, STRADB, SYNE3, TARS3, TCF15, TECTB, TFPI2, TGFB1, TNNI3, TPMT, TUBB2A, TWIST1, TYK2, UBE2D2, UBE3D, UNC5A, XBP1, XPR1, XRN1, YWHAZ, ZSWIM2, ZYX

Column: NIHMS1554664-supplement-Sup_DataSet_5.xlsx-GO_ALS-Unnamed_44
Caption: top of the list by performing an incremental enrichment analysis (Methods, see Supplementary Data 4–**5**)  Supplementary Data 5 Gene ontologies of brain disorder risk genes based on cMAGMA
Genes (123): ABTB2, ACP1, ACVR2B, ALDH1B1, APOA2, ART3, BCL2, BECN1, BUD31, CALM2, CAV3, CCND1, CCR10, CERKL, CHTF8, CLTC, COL5A1, CTCF, CYP7B1, DAND5, DCTN6, DLG4, DRD2, DSP, EGFR, EGR1, EPB41L5, EPHA1, FADD, FBP1, FGF21, FOXA1, FYCO1, GAL3ST3, GALNS, GAPDHS, GDF5, GEMIN5, GLI2, GOLGA2, GPLD1, GTF2F2, HHEX, HNRNPD, HSD3B1, JUN, JUNB, KAT2B, KBTBD6, KGD4, KLK8, LHB, LHCGR, LITAF, LRP1, LRRK2, LSR, MARS2, MCM4, MEN1, METTL2B, MIEF1, MLLT1, MYO18A, NCOR2, NECTIN3, NEUROD4, NHERF1, NKX3-1, NLRC4, NR3C2, NRP1, NTRK1, OR8D4, PANX1, PCSK6, PDPK1, PICK1, PKM, PLA2G6, PLAGL2, PPAT, PPT1, PRDX1, PRKN, PSMC3, PTK6, PTPN22, PTPN6, PTPRZ1, RECK, ROBO2, SAMD4B, SERPINE2, SETD1B, SH2B2, SIRT6, SMAD7, SMN1, SNX31, SPPL3, SRRM1, STAT3, STX3, SYT2, TBX2, TES, TGFBR1, THG1L, TMEM108, TMF1, TMPRSS6, TRMT13, TRPS1, TTLL7, UBE2B, UBE4B, UGT8, VEGFB, VPS4B, WFIKKN1, WNT3, ZMPSTE24

Column: NIHMS1554664-supplement-Sup_DataSet_5.xlsx-GO_ALS-Unnamed_45
Caption: top of the list by performing an incremental enrichment analysis (Methods, see Supplementary Data 4–**5**)  Supplementary Data 5 Gene ontologies of brain disorder risk genes based on cMAGMA
Genes (123): ACVR2A, APC2, ARIH1, ARRB2, ASIC1, ATG14, BCR, BMP8A, BPTF, CCKBR, CCNE1, CISH, CKB, CLU, CNOT6, CNOT6L, CRK, CRKL, CRYAB, CSF1R, CTR9, CTSK, CXCR2, DAP, DBN1, DHX29, DOCK5, DRD3, DUOX1, DUSP11, DYNC2LI1, DYRK1B, EEF2, EGFR, EPOR, ERCC2, ESR1, FAF1, FBLIM1, FDXACB1, FEZF1, FGF18, FGG, GHRHR, GHRL, GSK3B, GTPBP4, GZMB, HOOK3, HPN, HSD3B2, IRF3, ISG20, ITGB2, KCNMB1, KCTD21, KIF27, KIF3A, KRAS, LAMA5, LGALS7B, LYPD3, MAN1B1, MAP1A, MARCHF5, MBL2, MEN1, METTL21C, MRM2, MTTP, MYBPC3, MYO5A, MYOD1, NDUFB5, NEK9, NPM1, NTN4, OIP5, OPA1, OR8H1, PCOLCE, PDCL, PMPCB, POGLUT1, POMZP3, PROM2, PSEN2, PTPN22, RAB10, RAB17, RAB18, RAC1, RARA, RARS1, RELB, REP15, RUNDC3A, SAMM50, SETD2, SLC27A4, SLFN11, SLIT1, SMAD4, SMC1B, SNAP25, SNX17, SPOUT1, ST8SIA3, STUB1, STX1B, SUN2, THAP1, TNFAIP3, TPP2, TRIB3, TRIM32, TRMT10B, TRPC1, TRPV1, TRRAP, TSPAN5, TWSG1, ZNF366

Column: NIHMS1554664-supplement-Sup_DataSet_5.xlsx-GO_ALS-Unnamed_46
Caption: top of the list by performing an incremental enrichment analysis (Methods, see Supplementary Data 4–**5**)  Supplementary Data 5 Gene ontologies of brain disorder risk genes based on cMAGMA
Genes (119): ACKR4, ACTR2, ADGRL1, ALKBH3, ALOXE3, APOA2, AREL1, ATP6V0A4, BAG5, BUD31, C9orf72, CAPN10, CAPN3, CAPRIN2, CD247, CD36, CDK4, CDKN1C, CEACAM8, CEBPB, CER1, CHMP2A, CLEC4M, CNN3, COBL, CSF1, CTNNB1, CTSH, DCAF7, DDT, DDX49, DNAI1, ENAM, FERMT3, FGA, FNTA, FTH1, GC, GCG, GDF3, GRB7, GSC, GTF3C2, GZMB, HACE1, HEY2, HINFP, IFT172, IL1RAP, ITPR2, KCNA6, KCNJ1, KCTD13, KIF11, KIF24, KLHL26, LYN, MADD, MAP1B, MAPKAPK2, MDH1B, MED13, METTL3, MYADM, MYB, NBN, NDUFAF1, NGF, NTRK2, ONECUT1, OR8K5, PCSK2, PCSK9, PDCL2, PDCL3, PDIA2, PLXNA2, PMP2, PNMT, POLG2, PPM1A, PPP2R5C, PRMT7, PRRX1, PTPRJ, RAB11FIP2, RASSF2, RNF144B, RPS17, RRAGA, RUFY1, SCNN1A, SERPINE1, SGMS1, SHPK, SIX1, SKOR2, SLC43A2, SLIT2, SNAP29, SOX10, SOX15, SPTBN1, ST8SIA3, TAF7, TARDBP, TBX1, TFDP2, TGFB1, TLE1, TRIM71, TSPAN2, TSPO, UBE2S, VANGL2, WASF2, WWP2, XPO1, ZC3H13

Column: NIHMS1554664-supplement-Sup_DataSet_5.xlsx-GO_ALS-Unnamed_47
Caption: top of the list by performing an incremental enrichment analysis (Methods, see Supplementary Data 4–**5**)  Supplementary Data 5 Gene ontologies of brain disorder risk genes based on cMAGMA
Genes (117): AARSD1, ABCG1, ACTN1, AGAP2, AKT3, ALOX12B, AMDHD1, APOE, ARHGAP32, ARHGEF2, ARID2, ARIH1, ATR, BARD1, BICC1, CD63, CDKN1B, CHMP1A, CHMP5, CNOT9, COMMD1, COMP, CRB2, CYP27B1, DARS1, DBT, DDX5, DOCK1, EGFL7, EGLN1, EIF4H, EZH2, FBXW8, FGB, FGF12, FOXO3, GDF1, GM2A, HDAC10, HIF1A, HSPB7, HYAL1, IGFBP5, IKZF1, IL10RB, IRF5, ITPR1, KCNJ1, KCNMA1, KCTD5, KPTN, LGALS9, LRP4, MAD2L2, MAGI2, MAPK1, MAPT, MATN2, MCM4, MED13, METTL25B, METTL8, NMUR1, NOD1, NR1D1, NRG3, NRN1, NTRK1, NUMA1, OGDH, OR8H3, PAM, PARVG, PGM2, PJA2, PKIB, PLBD2, PLOD3, PPP3CB, PRKCB, PRM2, PTP4A3, PTPN14, PXDN, RAP1GAP, RB1, RGS14, RNF170, RPL23, RRAGA, SCGB1A1, SEPTIN4, SIRT1, SMAD7, SPPL3, STARD9, STK3, STRN3, TAF13, TCF7L2, TGM2, THOC1, TIGIT, TIMM9, TIPARP, TLR2, TMEM43, TNPO1, TOM1, TOPORS, TRIM13, TRMT61A, TSPO, TTLL8, UNK, VAV2, XIRP2
